Source: Rummagene, which extracts columns of genes from supplementary tables. Genes are given as human symbols even where the study used another organism, and not in the table's order.

Genes (72): ARL6IP1, ARL8A, ATP6V1H, BANP, C11orf96, CCL5, CD82, CDK7, CITED1, CITED4, CLDN9, COMMD5, COPZ2, CWC25, CYP1A1, DAZAP2, DDIT4, DDX43, DEPP1, DNAJB6, DNTTIP2, DYNLT3, EFNA1, GH1, HBP1, HES4, HLA-E, ICOS, INSIG1, LAPTM5, LGALS3BP, LHB, LIMS1, LRPAP1, MAPKAPK2, MMP14, MYDGF, NR1H2, OCIAD2, OGFRL1, OLR1, OSGIN1, PCID2, PDLIM7, PLAU, PLP1, POMZP3, PPCDC, PPID, PPP1R35, RAB9A, RASD1, S1PR5, SDF2L1, SELENOS, SERPINI1, SGPP2, SLA2, SLC3A2, SOCS1, SPINK1, SWT1, TES, TIPRL, TMEM106A, TNFRSF4, TSPAN33, TSPYL2, UBE2S, UCHL1, ZNF555, ZNF622
Column: Table_2.xlsx-Table_S2-Gene_Symbol; Table_2.xlsx-Table_S2-Ensembl_ID
Caption: There are a total of 103 DNB genes ( **Supplementary Table S2**)  Click here for additional data file

Genes (287): ABHD6, ACSS1, ADCK2, ADD1, AKAP17A, AMFR, ANKRD17, AP3D1, AP5B1, ARAP2, ARMC10, ARMH1, ATAD3A, ATP13A2, ATP5F1B, AURKAIP1, BICD2, BLOC1S4, BOD1, BOP1, BTG1, C19orf12, CARS2, CBFA2T2, CC2D1A, CCDC88B, CCDC88C, CCNQ, CDC34, CDIPT, CDK13, CDKN2D, CEBPA, CEBPD, CEP104, CHMP2B, CHPT1, CHST11, CHST2, CLCN7, CLSTN1, CLTB, CMTM3, CNOT11, COP1, COPRS, COX5A, CPTP, CREBL2, CRLS1, CTDP1, CTSZ, CYP4V2, DGAT1, DIAPH2, DNM2, DUSP22, E2F4, EFHD2, EGLN1, EHBP1L1, EHMT2, EI24, EIF2AK1, EIF2B5, ESD, EWSR1, FAF1, FAM110A, FAM220A, FAM241A, FAM3C, FAM43A, FBH1, FBXO33, FLI1, FRAT1, FRAT2, GAS2L1, GATAD1, GLRX5, GNAI2, GNB2, GSPT1, GTF2E2, GTPBP6, HACD2, HDGF, HDGFL2, HGH1, HNRNPAB, HPS6, IER5, IMPA2, INPP4A, INTS15, IQCE, KAT8, KCNQ1, KCTD13, KCTD17, KHDRBS1, KIAA2013, KLF2, LEMD2, LEMD3, LENG8, LMO2, LRCH4, LRRC8D, LYL1, MAGEF1, MAP2K1, MAP2K2, MAP2K4, MAP7D1, MAPK1, MAPKAP1, MARK2, MARK3, MBOAT7, MBP, MBTD1, MCMBP, MDFIC, MEN1, MIB2, MICOS10, MIMS2, MKRN1, MMP17, MMP24OS, MRGBP, MT2A, MTPN, MYL5, MYLIP, NBEAL2, NOTCH2, NOTCH4, NUDT4, OAF, ODC1, OGFR, OLIG1, OTUD1, PABIR1, PACS1, PAQR8, PBRM1, PEX6, PICK1, PIP4P1, PITPNC1, PITPNM1, PLCB2, PLK2, PNRC1, PPM1B, PPP1R12C, PPP2R5A, PPTC7, PRKCD, PTGES2, PTP4A2, PTPN18, PTPN9, PTPRA, RAB32, RAD23B, RASGRP2, RBM17, RBMS1, RCC1L, REPIN1, RETN, REXO4, RHOB, RILP, RNF126, RNF139, RNF166, RNF187, RNPEP, RPL18, RPL19, RPL31, RPS2, RTN1, RUFY1, S100A8, S1PR4, SART1, SECTM1, SGPP1, SH2B2, SIAH2, SIPA1, SIRT7, SLC10A3, SLC12A9, SLC16A3, SLC25A6, SLC30A1, SLC37A2, SLC49A3, SLC4A2, SLC52A2, SLC61A1, SLX9, SMAP2, SMARCC1, SMARCD3, SNRNP70, SNX18, SNX3, SOS2, SPEN, SPI1, SPIDR, SRI, SRM, SRSF9, SSBP4, ST14, STARD7, STIM2, STK32C, STUB1, SUN2, SURF1, TAGLN, TBC1D10B, TBC1D13, TBC1D20, TBC1D8, TEX261, TFDP1, TGFBR2, TMEM102, TMEM127, TMEM129, TMEM165, TMEM167B, TMEM185B, TMEM203, TMEM248, TMEM250, TMEM259, TMEM268, TMUB1, TOR4A, TRAPPC12, TRAPPC14, TRAPPC8, TRIB1, TRIM65, TRIM8, TRIR, TTLL12, TYROBP, UAP1L1, UBE2S, UBE3A, UBN1, UBQLN1, UCK1, UNC93B1, UPK3A, VAC14, VARS1, WDR82, WNK1, YPEL3, YRDC, YWHAH, ZBTB22, ZDHHC7, ZFP36L2, ZMYND15, ZNF143, ZNF263, ZNF362, ZNF641, ZNF688, ZNF746, ZXDC
Column: Table_1.xlsx-Table_S1-Brown
Caption: module, as well as the corresponding module membership and gene significance, are shown in **Supplementary Table S1**  Click here for additional data file

Genes (52): APBB1IP, ARG1, ARHGEF40, CXCR1, CXCR2, CYTH4, FAM8A1, FGD3, FLOT2, FUT7, GPR27, GSK3B, HSPA9, IGF2R, IKBIP, IKZF1, IL13RA1, IL17RA, INKA2, IRAG1, JPT1, KCNE1, LINGO3, LPAR2, LRFN1, LRP10, MAPK14, MINDY1, NDUFB1, NEK7, PHOSPHO1, PIK3CD, PPP1R3D, PRKD2, PROK2, R3HDM4, RNF175, RUNDC1, RXFP2, SEMA4B, SEPHS2, SH3BP5L, SHROOM1, TLR6, TMCO6, TMEM91, TNFRSF10C, TNRC18, TRANK1, TRIM27, WIPI2, XPO6
Column: Table_1.xlsx-Table_S1-GeneName; Table_1.xlsx-Table_S1-Green
Caption: module, as well as the corresponding module membership and gene significance, are shown in **Supplementary Table S1**  Click here for additional data file

Genes (45): ATP6V1F, BEX3, CDKN1A, CIB1, CWC25, CXCL16, CYBA, DBI, DOT1L, EHD4, ENO2, FOSL1, GADD45G, GLA, GSTO1, HMGA1, IL18BP, KLF6, LEKR1, LMNA, MAFF, MAP1LC3B, MED10, MOAP1, MYDGF, NINJ1, PPP1R15A, PRXL2C, PSMC4, SERTAD1, SLC2A6, SLC3A2, SNX8, SPHK1, SRA1, TAF9, TGIF1, TMEM208, TPRA1, UPRT, VMO1, YJU2, ZC3H12A, ZFAND2A, ZNF622
Column: Table_1.xlsx-Table_S1-Black; Table_1.xlsx-Table_S1-GeneName_1
Caption: module, as well as the corresponding module membership and gene significance, are shown in **Supplementary Table S1**  Click here for additional data file

Genes (311): ABRAXAS2, ABT1, ACTR2, ADAM9, ADPGK, AEBP2, AGAP3, AGFG1, AIMP1, ANKRD10, ANKRD49, ANP32E, ANXA1, ARHGEF7, ARK2N, ARL4C, ARMC8, ARPC4, ARPP19, ASAH1, ATP6AP2, ATP6V1G1, AUP1, B2M, BBS4, BBX, BCL10, BCLAF1, BLOC1S3, BNIP3L, BORCS7, BROX, C11orf58, C3orf62, C6orf62, CAPZA1, CAPZA2, CBLL1, CBX6, CD47, CDC42, CDC42SE2, CDC50A, CDIP1, CFAP20, CHP1, CLINT1, CNOT9, CNST, COIL, COPB1, COX6A1, COX7B, CPT1A, CRNKL1, CSNK2A2, DAZAP2, DDX18, DDX21, DDX52, DLD, DNAJC8, DOCK5, EAF1, EAPP, EBP, EDEM1, EIF1AD, EIF2A, EIF2S2, EIF2S3, EIF4A3, EIF5A, ELF1, EMC3, EMC4, ERLEC1, ERMN, F13A1, FASTKD2, FLNA, G3BP2, GHITM, GLUL, GMFB, GNAI3, GNAQ, GPCPD1, GPN1, GRPEL1, H2AZ1, H3-3B, HBS1L, HECA, HIF1A, HIGD1A, HIP1, HMGB1, HMGN2, HNRNPH1, HNRNPK, HSBP1, IKZF5, ILF2, ING3, KANSL2, KLHL28, KMT5A, KPNA3, KPNA6, KTN1, LARP7, LCP1, LIN7C, LRPAP1, LSG1, LTV1, LUC7L2, MAD2L1BP, MAN2A1, MANBA, MAPRE2, MARCHF6, MED14, MED6, METTL14, MIDEAS, MIER1, MORF4L1, MORF4L2, MPC1, MPHOSPH6, MRPL32, MRPL50, MS4A7, MTPAP, MYL6, MYSM1, NAA50, NBDY, NCOA1, NDRG1, NOAZFP, NOP58, NRAS, NUCB2, NXT1, OSBP, PABPN1, PAN3, PAXBP1, PCNP, PDCD4, PDCL3, PDRG1, PER2, PEX2, PFDN1, PICALM, PIP4K2A, PJA2, PLGRKT, PLSCR1, PNISR, PPIG, PPIL4, PPP1CB, PPP2R1B, PPP2R5C, PPP3CA, PRDM2, PRPS1, PSAP, PSMB4, PSMB7, PSMC1, PSMC3, PSMC6, PSMD12, PSMD5, PSMD6, PSME4, PSPC1, PTEN, PTP4A1, PUM2, QTRT2, R3HDM2, RAB2B, RAB31, RAE1, RANBP2, RARG, RBM39, RBM48, RBMX, RELA, RHD, RICTOR, RIT1, RNF13, RNF141, RNF168, RNFT1, RO60, RPL21, RPS6KA3, RSL1D1, RSU1, RUBCN, SAMD8, SAR1A, SCAF11, SEC31A, SELENOT, SEPTIN2, SEPTIN7, SERINC5, SET, SF3B1, SFXN3, SGK3, SGPL1, SIRT1, SLC39A9, SMPD1, SMU1, SNIP1, SNW1, SP140L, SPAG7, SPCS2, SPRTN, SPTY2D1, SREK1, SRP14, SRSF10, SRSF6, SS18, STMP1, STXBP5, SUB1, SUMO1, SUPT7L, SYAP1, SYF2, TAF13, TAF1C, TAF1D, TAX1BP1, TBL1XR1, TENT2, TFRC, TGFBR1, THOC1, THRAP3, THUMPD2, THUMPD3, TICAM1, TIMM10B, TIMP2, TLE3, TMBIM6, TMED10, TMED2, TMED4, TMED7, TMED9, TMEM170A, TMEM9B, TNFRSF10B, TRA2A, TRAF6, TRAM1, TRIM33, TRIM59, TRMT11, TSNARE1, TSPAN31, TSPYL1, TSR2, TUG1, U2SURP, UBE2A, UBE2D4, UBE2N, USP16, USP7, VAPA, VDAC2, VENTX, VMP1, VPS26A, WBP11, WBP4, WDR26, YME1L1, YPEL5, YWHAE, YWHAQ, ZBTB1, ZC3H7A, ZFAND6, ZFP91, ZNF292, ZNF317, ZNF385A, ZNF394, ZNF468, ZNF766, ZUP1
Column: Table_1.xlsx-Table_S1-Blue
Caption: module, as well as the corresponding module membership and gene significance, are shown in **Supplementary Table S1**  Click here for additional data file

Genes (309): ABRAXAS2, ABT1, ACTR2, ADAM9, ADPGK, AEBP2, AGAP3, AGFG1, AIMP1, ANKRD10, ANKRD49, ANP32E, ANXA1, ARHGEF7, ARK2N, ARL4C, ARMC8, ARPC4, ARPP19, ASAH1, ATP6AP2, ATP6V1G1, AUP1, B2M, BBS4, BBX, BCL10, BCLAF1, BLOC1S3, BNIP3L, BORCS7, BROX, C11orf58, C3orf62, C6orf62, CAPZA1, CAPZA2, CBLL1, CBX6, CD47, CDC42, CDC42SE2, CDC50A, CDIP1, CFAP20, CHP1, CLINT1, CNOT9, CNST, COIL, COPB1, COX6A1, COX7B, CPT1A, CRNKL1, CSNK2A2, DAZAP2, DDX18, DDX21, DDX52, DLD, DNAJC8, DOCK5, EAF1, EAPP, EBP, EDEM1, EIF1AD, EIF2A, EIF2S2, EIF2S3, EIF4A3, EIF5A, ELF1, EMC3, EMC4, ERLEC1, ERMN, F13A1, FASTKD2, FLNA, G3BP2, GHITM, GLUL, GMFB, GNAI3, GNAQ, GPCPD1, GPN1, GRPEL1, H2AZ1, H3-3B, HBS1L, HECA, HFE, HIF1A, HIGD1A, HIP1, HMGB1, HMGN2, HNRNPH1, HNRNPK, HSBP1, IKZF5, ILF2, ING3, KANSL2, KLHL28, KMT5A, KPNA3, KPNA6, KTN1, LARP7, LCP1, LIN7C, LRPAP1, LSG1, LTV1, LUC7L2, MAD2L1BP, MAN2A1, MANBA, MAPRE2, MED14, MED6, METTL14, MIDEAS, MIER1, MORF4L1, MORF4L2, MPC1, MPHOSPH6, MRPL32, MRPL50, MS4A7, MTPAP, MYL6, MYSM1, NAA50, NBDY, NCOA1, NDRG1, NOAZFP, NOP58, NRAS, NUCB2, NXT1, OSBP, PABPN1, PAN3, PAXBP1, PCNP, PDCD4, PDCL3, PDRG1, PER2, PEX2, PFDN1, PICALM, PIP4K2A, PJA2, PLGRKT, PLSCR1, PNISR, PPIG, PPIL4, PPP1CB, PPP2R1B, PPP2R5C, PPP3CA, PRDM2, PRPS1, PSAP, PSMB4, PSMB7, PSMC1, PSMC3, PSMC6, PSMD12, PSMD5, PSMD6, PSME4, PSPC1, PTEN, PTP4A1, PUM2, QTRT2, R3HDM2, RAB2B, RAB31, RAE1, RANBP2, RARG, RBM39, RBM48, RBMX, RELA, RHD, RICTOR, RIT1, RNF13, RNF141, RNF168, RNFT1, RO60, RPL21, RPS6KA3, RSL1D1, RSU1, RUBCN, SAMD8, SAR1A, SCAF11, SEC31A, SELENOT, SERINC5, SET, SF3B1, SFXN3, SGK3, SGPL1, SIRT1, SLC39A9, SMPD1, SMU1, SNIP1, SNW1, SP140L, SPAG7, SPCS2, SPRTN, SPTY2D1, SREK1, SRP14, SRSF10, SRSF6, SS18, STMP1, STXBP5, SUB1, SUMO1, SUPT7L, SYAP1, SYF2, TAF13, TAF1C, TAF1D, TAX1BP1, TBL1XR1, TENT2, TFRC, TGFBR1, THOC1, THRAP3, THUMPD2, THUMPD3, TICAM1, TIMM10B, TIMP2, TLE3, TMBIM6, TMED10, TMED2, TMED4, TMED7, TMED9, TMEM170A, TMEM9B, TNFRSF10B, TRA2A, TRAF6, TRAM1, TRIM33, TRIM59, TRMT11, TSNARE1, TSPAN31, TSPYL1, TSR2, TUG1, U2SURP, UBE2A, UBE2D4, UBE2N, USP16, USP7, VAPA, VDAC2, VENTX, VMP1, VPS26A, WBP11, WBP4, WDR26, YME1L1, YPEL5, YWHAE, YWHAQ, ZBTB1, ZC3H7A, ZFAND6, ZFP91, ZNF292, ZNF317, ZNF385A, ZNF394, ZNF468, ZNF766, ZUP1
Column: Table_1.xlsx-Table_S1-GeneName_2
Caption: module, as well as the corresponding module membership and gene significance, are shown in **Supplementary Table S1**  Click here for additional data file

Genes (11): BHLHE40, CAVIN3, CD74, EIF4H, EMP3, FOSL2, NR4A2, PGRMC1, PHF5A, PTGER2, RAB20
Column: Table_1.xlsx-Table_S1-Gray; Table_1.xlsx-Table_S1-GeneName_3
Caption: module, as well as the corresponding module membership and gene significance, are shown in **Supplementary Table S1**  Click here for additional data file

Genes (37): ACSL3, AKAP8, ATL2, BACH1, BZW1, CLK1, CRTAM, CSGALNACT2, DCTN6, ESYT2, ETF1, FEM1C, GGNBP2, GOLT1B, HAUS8, KBTBD8, MED13L, NECAP1, PITPNA, PRDM1, PTPRE, RAB1A, RIPK2, SDE2, SEC16A, SLC16A6, SLC19A2, SLC25A32, SOCS4, SRSF5, TNFRSF21, TOMM40L, TOP1, TPM4, TRMT6, YTHDF3, ZBTB21
Column: Table_1.xlsx-Table_S1-Pink; Table_1.xlsx-Table_S1-GeneName_4
Caption: module, as well as the corresponding module membership and gene significance, are shown in **Supplementary Table S1**  Click here for additional data file

Genes (45): ABI1, ADIPOR2, ARF4, ATP6V1C1, ATXN1, BARD1, BLZF1, C9orf72, CAAP1, CCDC82, CEP57, DCP2, DENND4C, GPBP1, H4C8, HP, HPS5, IFNGR1, IGSF6, INO80D, LCOR, NABP1, NR4A1, NR6A1, PPP6R3, PRPF39, PSMA3, PSMD11, QKI, RP2, SAR1B, SART3, SEL1L, SENP5, SERINC1, SHOC2, SLC30A7, SLC38A12, SRSF11, ST3GAL6, STRN3, TMBIM4, USF3, WIPF2, ZNF75A
Column: Table_1.xlsx-Table_S1-Red; Table_1.xlsx-Table_S1-GeneName_5
Caption: module, as well as the corresponding module membership and gene significance, are shown in **Supplementary Table S1**  Click here for additional data file

Genes (467): ABCA1, ACOD1, ACOT9, ACSL1, ACSL5, ACVR2A, ADA, ADAM17, ADAM19, ADAM28, ADAMDEC1, ADI1, ADM, ADNP2, ADRB2, AGO2, ALCAM, ALG13, ALG2, ALOX5AP, AMPD3, ANKLE2, ANKRD12, ANXA5, ANXA7, AP1G1, AQP9, ARFGAP3, ARID5B, ARL5B, ARL6IP1, ARL8B, ATP13A3, ATP2B1, ATP6V1B2, AZIN1, B4GALT1, B4GALT5, BATF3, BID, BIRC2, BIRC3, BRAF, BRPF3, BTBD19, BTG3, CA2, CARD16, CASP3, CASP7, CAVIN2, CBR4, CCDC174, CCL2, CCL20, CCL3, CCL3L3, CCL4, CCL4L2, CCL5, CCNL1, CCNT2, CCR7, CCRL2, CD300E, CD40, CD44, CD48, CD55, CD58, CD69, CD82, CD83, CD9, CDCA4, CDK17, CDK7, CDKN2AIP, CHD2, CHD8, CLCF1, CLEC2D, CLEC5A, CLIC2, CLIC4, CLN8, CLU, COXFA4L3, CREM, CTSL, CXCL2, CXCL3, CXCL8, CXorf65, CYLD, CYRIA, DCUN1D3, DDIT3, DDX24, DDX6, DEK, DENND4A, DENND5A, DERL2, DHRS3, DNAAF1, DNAJB11, DNAJB4, DNAJB9, DNAJC3, DRAM1, DSE, DUSP10, DYNLT3, EDN1, EHD1, EIF2AK3, EIF4E, EIF4G2, EIF4G3, ELK3, ELL2, EML4, EPM2AIP1, EREG, ERO1B, ETS2, ETV3, ETV6, EXOSC7, EZH2, EZR, F2RL1, F3, FAM177A1, FCAR, FFAR3, FKBP2, FNBP4, FNDC3B, FNIP1, FNIP2, FSTL3, GABARAPL1, GADD45B, GBP1, GBP2, GBP3, GEM, GIGYF1, GIGYF2, GK, GM2A, GNA12, GNG2, GORAB, GPATCH2L, GPATCH8, GPR132, GPR183, GPR84, GPX3, GRAP2, GTPBP4, H2AC6, HAVCR2, HBA2, HBP1, HERPUD1, HIVEP1, HK2, HMGCS1, HMGXB4, HNRNPA3, HNRNPC, HNRNPH2, HSDL1, HSP90B1, HSPA13, HSPA5, HYOU1, ICAM1, ID3, IER3, IFNGR2, IL18, IL1A, IL1B, IL1R1, IL1RN, IL23A, IL6, IL6ST, IL7, INO80C, INSIG1, IPO5, IRAK1, IRAK2, IRAK3, IRF4, IRF8, IRGQ, IST1, ITPKC, IVNS1ABP, JMJD6, KCNJ2, KDM6B, KHDC4, KLHL21, KRR1, KYNU, LACC1, LAMB3, LAPTM5, LCP2, LDLR, LIMS1, LIPN, LPCAT1, LPIN1, LPXN, LY9, LYPD3, LYSMD3, MAFG, MAGT1, MANF, MAP1LC3A, MAP3K20, MAP3K7CL, MAP3K8, MAPK6, MARCKS, MCTP1, MEI1, MFSD2A, MGAM, MGLL, MINDY3, MIS12, MPIG6B, MRPL27, MSC, MSH6, MSMO1, MSR1, MTF1, MTMR11, MXD1, N4BP1, NAF1, NBN, NBPF19, NCK2, NCR3LG1, NEDD9, NEMP1, NFAT5, NFE2L2, NFKB1, NFKBIA, NFKBIB, NFKBID, NIPAL4, NLRP3, NOCT, NPC1, NRIP3, NUP214, NUP58, NUP98, NUS1, OASL, OLR1, OSER1, OXSR1, P2RX4, PA2G4, PABPC4, PCGF3, PCID2, PDE4B, PDIA3, PELI1, PFKFB3, PHACTR1, PHLDA2, PIGA, PITPNB, PLAU, PLAUR, PLEK, PLEKHB2, PLEKHF2, PMAIP1, PNP, PNPLA8, PNRC2, POLR1F, PPBP, PPIF, PPP1R11, PPP1R15B, PPP1R17, PPP4R2, PRKCH, PRPF3, PSEN1, PTCRA, PTGES, PTGS2, PTPN12, PTPN2, R3HCC1L, RAB21, RAB38, RAB5A, RAB8B, RABL3, RAD52, RALGDS, RAP2C, RAPGEF1, RASGEF1B, RB1CC1, RBM22, RBMXL1, RBPJ, RDX, REL, RGS1, RHEB, RHOH, RILPL2, RIN2, RIOK1, RIPOR3, RLF, RLIM, RNF144B, RNF19B, RPL36AL, RRN3, RSRC2, RSRP1, RYBP, S1PR1, S1PR2, SAAL1, SAMSN1, SAP30BP, SCML1, SDC2, SDC4, SDCBP, SDF2L1, SEC22B, SEC24A, SELENOK, SELENOS, SEMA6B, SERP1, SERPINB2, SERPINB8, SERPINB9, SESTD1, SFMBT2, SFR1, SGMS1, SIN3A, SIPA1L1, SKIL, SLAMF7, SLC11A2, SLC12A7, SLC25A13, SLC25A37, SLC26A11, SLC39A8, SLC43A3, SLC50A1, SLC7A1, SLC7A5, SLC9A8, SLU7, SMIM3, SMPDL3A, SNAI1, SNAPC1, SNX9, SPAG5, SPAG9, SPARC, SPART, SRGN, SRSF3, ST3GAL1, STARD4, STK26, STX4, SUSD6, SWAP70, SYNJ2, TAB2, TAGAP, TANK, TBK1, TES, THBS1, TIFA, TIPARP, TLR2, TMCC3, TMEM38B, TMEM41B, TNF, TNFAIP3, TNFAIP6, TNFAIP8, TNFRSF13C, TNFSF14, TNIP1, TP53INP2, TRAF1, TRAF3, TREML1, TRMO, TSC22D1, TSG101, TSPYL2, TUBB1, TVP23B, UAP1, UBAP1, UBE2B, UBR4, UBTD2, UFM1, UPP1, USE1, USP42, USP47, VDR, VIM, VSTM1, WDR48, XIAP, YTHDC1, ZBTB2, ZBTB43, ZBTB5, ZCCHC10, ZEB2, ZFX, ZFYVE16, ZNF136, ZNF207, ZNF24, ZNF267, ZNF277, ZNF331, ZNF350, ZNF516, ZNF706, ZNFX1
Column: Table_1.xlsx-Table_S1-Turquise
Caption: module, as well as the corresponding module membership and gene significance, are shown in **Supplementary Table S1**  Click here for additional data file

Genes (468): ABCA1, ACOD1, ACOT9, ACSL1, ACSL5, ACVR2A, ADA, ADAM17, ADAM19, ADAM28, ADAMDEC1, ADI1, ADM, ADNP2, ADRB2, AGO2, ALCAM, ALG13, ALG2, ALOX5AP, AMPD3, ANKLE2, ANKRD12, ANXA5, ANXA7, AP1G1, AQP9, ARFGAP3, ARID5B, ARL5B, ARL6IP1, ARL8B, ATP13A3, ATP2B1, ATP6V1B2, AZIN1, B4GALT1, B4GALT5, BATF3, BID, BIRC2, BIRC3, BRAF, BRPF3, BTBD19, BTG3, CA2, CARD16, CASP3, CASP7, CAVIN2, CBR4, CCDC174, CCL2, CCL20, CCL3, CCL3L3, CCL4, CCL4L2, CCL5, CCNL1, CCNT2, CCR7, CCRL2, CD300E, CD40, CD44, CD48, CD55, CD58, CD69, CD82, CD83, CD9, CDCA4, CDK17, CDK7, CDKN2AIP, CHD2, CHD8, CLCF1, CLEC2D, CLEC5A, CLIC2, CLIC4, CLN8, CLU, COXFA4L3, CREM, CTSL, CXCL2, CXCL3, CXCL8, CXorf65, CYLD, CYRIA, DCUN1D3, DDIT3, DDX24, DDX6, DEK, DENND4A, DENND5A, DERL2, DHRS3, DNAAF1, DNAJB11, DNAJB4, DNAJB9, DNAJC3, DRAM1, DSE, DUSP10, DYNLT3, EDN1, EHD1, EIF2AK3, EIF4E, EIF4G2, EIF4G3, ELK3, ELL2, EML4, EPM2AIP1, EREG, ERO1B, ETS2, ETV3, ETV6, EXOSC7, EZH2, EZR, F2RL1, F3, FAM177A1, FCAR, FFAR3, FKBP2, FNBP4, FNDC3B, FNIP1, FNIP2, FSTL3, GABARAPL1, GADD45B, GBP1, GBP2, GBP3, GEM, GIGYF1, GIGYF2, GK, GM2A, GNA12, GNG2, GORAB, GPATCH2L, GPATCH8, GPR132, GPR183, GPR84, GPX3, GRAP2, GTPBP4, H2AC6, HAVCR2, HBA2, HBP1, HERPUD1, HIVEP1, HK2, HMGCS1, HMGXB4, HNRNPA3, HNRNPC, HNRNPH2, HSDL1, HSP90B1, HSPA13, HSPA5, HYOU1, ICAM1, ID3, IER3, IFNGR2, IL18, IL1A, IL1B, IL1R1, IL1RN, IL23A, IL6, IL6ST, IL7, INO80C, INSIG1, IPO5, IRAK1, IRAK2, IRAK3, IRF4, IRF8, IRGQ, IST1, ITPKC, IVNS1ABP, JMJD6, KCNJ2, KDM6B, KHDC4, KLHL21, KRR1, KYNU, LACC1, LAMB3, LAPTM5, LCP2, LDLR, LIMS1, LIPN, LPCAT1, LPIN1, LPXN, LY9, LYPD3, LYSMD3, MAFG, MAGT1, MANF, MAP1LC3A, MAP3K20, MAP3K7CL, MAP3K8, MAPK6, MARCKS, MCTP1, MEI1, MFSD2A, MGAM, MGLL, MINDY3, MIS12, MPIG6B, MRPL27, MSC, MSH6, MSMO1, MSR1, MTF1, MTMR11, MXD1, N4BP1, NAF1, NBN, NBPF19, NCK2, NCR3LG1, NEDD9, NEMP1, NFAT5, NFE2L2, NFKB1, NFKBIA, NFKBIB, NFKBID, NIPAL4, NLRP3, NOCT, NPC1, NRIP3, NUP214, NUP58, NUP98, NUS1, OASL, OLR1, OSER1, OXSR1, P2RX4, PA2G4, PABPC4, PCGF3, PCID2, PDE4B, PDIA3, PELI1, PFKFB3, PHACTR1, PHLDA2, PIGA, PITPNB, PLAU, PLAUR, PLEK, PLEKHB2, PLEKHF2, PMAIP1, PNP, PNPLA8, PNRC2, POLR1F, PPBP, PPIF, PPP1R11, PPP1R15B, PPP1R17, PPP4R2, PRKCH, PRPF3, PSEN1, PTCRA, PTGES, PTGS2, PTPN12, PTPN2, R3HCC1L, RAB21, RAB38, RAB5A, RAB8B, RABL3, RAD52, RALGDS, RAP2C, RAPGEF1, RASGEF1B, RB1CC1, RBM22, RBMXL1, RBPJ, RDX, REL, RGS1, RHEB, RHOH, RILPL2, RIN2, RIOK1, RIPOR3, RLF, RLIM, RNF144B, RNF19B, RPL36AL, RRN3, RSRC2, RSRP1, RYBP, S1PR1, S1PR2, SAAL1, SAMSN1, SAP30BP, SCML1, SDC2, SDC4, SDCBP, SDF2L1, SEC22B, SEC24A, SELENOK, SELENOS, SEMA6B, SERP1, SERPINB2, SERPINB8, SERPINB9, SESTD1, SFMBT2, SFR1, SGMS1, SIN3A, SIPA1L1, SKIL, SLAMF7, SLC11A2, SLC12A7, SLC25A13, SLC25A37, SLC26A11, SLC39A8, SLC43A3, SLC50A1, SLC7A1, SLC7A5, SLC9A8, SLU7, SMIM3, SMPDL3A, SNAI1, SNAPC1, SNX9, SOD2, SPAG5, SPAG9, SPARC, SPART, SRGN, SRSF3, ST3GAL1, STARD4, STK26, STX4, SUSD6, SWAP70, SYNJ2, TAB2, TAGAP, TANK, TBK1, TES, THBS1, TIFA, TIPARP, TLR2, TMCC3, TMEM38B, TMEM41B, TNF, TNFAIP3, TNFAIP6, TNFAIP8, TNFRSF13C, TNFSF14, TNIP1, TP53INP2, TRAF1, TRAF3, TREML1, TRMO, TSC22D1, TSG101, TSPYL2, TUBB1, TVP23B, UAP1, UBAP1, UBE2B, UBR4, UBTD2, UFM1, UPP1, USE1, USP42, USP47, VDR, VIM, VSTM1, WDR48, XIAP, YTHDC1, ZBTB2, ZBTB43, ZBTB5, ZCCHC10, ZEB2, ZFX, ZFYVE16, ZNF136, ZNF207, ZNF24, ZNF267, ZNF277, ZNF331, ZNF350, ZNF516, ZNF706, ZNFX1
Column: Table_1.xlsx-Table_S1-GeneName_6
Caption: module, as well as the corresponding module membership and gene significance, are shown in **Supplementary Table S1**  Click here for additional data file

Genes (102): AARS1, ABI3, ANKFY1, APAF1, APOBEC3A, ARHGAP27, ARHGAP30, ARHGAP45, ARID3A, ARMC7, B3GNT8, BRAT1, C6orf47, CBFA2T3, CCM2, CHTF8, CIROZ, CMTM6, COQ10B, CROCC2, DAGLB, DCAF12, DCP1A, DCTN1, DNAJB6, DNTTIP2, EDC4, EIF5, EZH1, FAM131A, FAM78A, FASTK, FGD2, GARRE1, GIMAP8, GTF3C6, HSPA1A, IL15RA, INPP5B, INPP5D, INTS3, IRF5, IVD, JUN, KBTBD2, KIAA0319L, LRRC25, LYST, MAPK1IP1L, MAPRE1, MAVS, MED1, MSH3, MTHFSD, MYO1F, NELFA, NIT1, NMNAT1, NOD1, PHF23, PHYKPL, PIBF1, PKN1, PLIN2, POLR1C, POMP, POU2F2, PREB, PRR14L, PYGO2, RANBP10, RAP1B, RARA, RASSF1, RBM7, RGS14, RGS19, RNF123, RNF40, RNMT, RRS1, SFXN4, SFXN5, SH2D3C, SIGLEC16, SIN3B, SLC17A9, SLC1A5, SLMAP, SMYD4, SNX11, SPDYE2, SYTL1, TBC1D2, TIMM17A, TLN1, TMEM229B, TMEM63A, TXNIP, TYK2, ZNF574, ZNF770
Column: Table_1.xlsx-Table_S1-Yellow; Table_1.xlsx-Table_S1-GeneName_7
Caption: module, as well as the corresponding module membership and gene significance, are shown in **Supplementary Table S1**  Click here for additional data file

Paper: PMC9251518
